Source: Rummagene, which extracts columns of genes from supplementary tables. Genes are given as human symbols even where the study used another organism, and not in the table's order.

Genes (100): ABLIM1 ACTA2 ACTG2 ADAMTS14 ADAMTS2 ADAMTS3 AGER AR BAD BAX BCL2 BCL2L1 BMP1 CALD1 CAPN1 CAPN2 CASP3 CCN2 CDKN1A COL1A1 COL1A2 COL2A1 COL3A1 COL4A1 COL5A1 COL6A1 CTSK CTSL CTSS DCN DES EFEMP1 ELANE ELN ESR1 ESR2 FBLN5 FBN1 FBN2 FMOD FN1 GPX1 HOXA11 IFNG IFNGR1 IFNGR2 IL6 JAK1 LOX LOXL1 LOXL2 LOXL3 LOXL4 LUM MFN2 MKI67 MMP1 MMP10 MMP11 MMP12 MMP14 MMP2 MMP3 MMP7 MMP8 MMP9 MYBPH MYH11 MYH3 MYLK NFKB1 NPY PDGFA PGR PTGS2 RHOA ROCK1 ROCK2 RXFP1 RXFP2 S1PR1 S1PR2 S1PR3 SERPINA1 STAT1 TGFB1 TGFB2 THBS1 TIMP1 TIMP2 TIMP3 TIMP4 TPM1 VIP VTN ZNF322 ZNF417 ZNF493 ZNF606 ZNF644
Column: 41598_2017_8185_MOESM2_ESM.xls-Dataset-Gene_symbol
Caption: Dataset 1

Genes (113): ADAM28 ADAMTS1 ADAMTS4 ADAMTS9 AGR3 AGT ANGPTL5 ANTXR1 APOLD1 AREG ARHGAP9 ATF3 ATP1B3 BCL11B BDKRB1 BET1L BORCS5 BRMS1L CCL2 CDKN1A CDX4 CENPP CES1 CH25H CITED4 CKS2 CNNM1 COLEC11 COMP CP CPNE4 CPZ CRYBA4 CSRNP1 CXCL8 DOCK7 EGR2 EGR3 EMP1 ERCC6L2 F5 FCAR GDF15 GK H1-0 HTR2C ICAM1 IL1R2 IL6 KRT17 LAMP5 LDLR LENG1 LILRB3 MADCAM1 MAFF MCL1 MEDAG MME MMP19 MMP25 MYBPH MYH2 MYH3 MYRFL NFIL3 NLRP3 NOCT NOL3 NR4A3 NXF3 OMG OR51F2 PACS2 PCSK2 PDE4B PHTF2 PLA2G2A PLCH1 PRIM2 PTPRC PYM1 RARRES1 RGS16 RHOU RND3 RNF166 SALL3 SAMSN1 SCGB2A1 SEMA3D SERPINE1 SERTAD1 SLC11A1 SLC22A4 SPAG17 SPECC1 SPEF2 SPOCK1 TAC1 TARS2 THBS4 TNFAIP6 TNFSF14 TPX2 TREM1 UTS2 VCAN VNN2 WASF3 XPR1 ZNF331 ZNF569
Column: 41598_2017_8185_MOESM4_ESM.xls-Up-regulated-Genes
Caption: Dataset 3

Genes (11): CCDC178 CPA1 CPNE9 CYP1A1 JADE2 KRT34 OAS1 OR2Y1 RBM33 SORCS3 WDFY3
Column: 41598_2017_8185_MOESM4_ESM.xls-Down-regulated-Genes
Caption: Dataset 3

Paper: PMC5550478
